Paper: PMC10175279
Gene lists read by software from the paper's tables and supplementary files (Rummagene). Names were converted to human gene symbols, whatever the organism studied; row order is not kept.

Column: 41467_2023_38272_MOESM5_ESM.xlsx-Figure3d-gene
Genes (1476): DENND2C CTNNBL1 UBE2D3 PON1 SLCO1B1 CCDC80 TAOK3 ALPL RNF213 PDE4B CD36 DENND4B CMC1 MYLK CCDC57 TMEM100 MARK2 NR1H4 MYL6 BRD2 PCBP4 SPATA6L C1orf21 CXCR6 KIFC3 C1QTNF1 CHD8 F2 EHMT1 CSDE1 RAPGEF3 CLASP2 USP10 LUC7L3 KMT2A AK4 PLOD3 EIF3J FBLIM1 ANP32B GPT2 FNDC3A MS4A6A HPD RARA SLC39A5 CAMTA1 INPP4B SLC6A12 P4HB EPB41L2 PDE4D MTSS1 HDLBP PDE1A PLEKHA5 ARHGEF15 SULT1B1 VPS41 IP6K2 SET GSN ETFBKMT SH3KBP1 C8A APLP2 TNIP1 FHL1 UGT1A6 ITM2B RCL1 COX7C AEBP1 F8 PLEC DOP1B SULF1 SRGN BCAR3 MGME1 RAPGEF5 EIF5 PKHD1 FAM107B CYP2B6 DDX46 AZGP1 SECTM1 ENKUR GBA1 RDH16 HSD17B6 IFITM3 AGPAT3 GTPBP3 KCNMA1 RASSF5 GGH ADGRD1 CYP1A2 GGT1 CTSB FAM3B CAPG CCL28 FRMD4B MATR3 ABCC2 FYB1 MAP4 SPECC1 MTMR11 F9 DYM DENND1C SPP1 ITSN1 SRRM2 DNAJB11 RRBP1 SUPT6H NEDD4L ITIH3 BTNL9 CYP4F11 EVL PUS10 ARHGAP24 SYNPO2 EVA1A TFR2 IFI16 BCL6 LAMP2 SERPINA3 KLKB1 CBS AADAC IGF1 LIPC SOX6 ELMO1 NFIA MUC3A SERPINA5 RPS6KA3 PPFIA1 ZRANB3 METTL15 GJB1 NR0B2 MACROH2A2 GALK2 CRYM AHR MYADM ORMDL3 MAT2B TOP1 DRC8 RPS16 FAXDC2 ANGPTL3 VPS51 CSPP1 UGT2A3 CLCN5 CUL4B DNMT3L EFCAB14 SRSF5 TFPI WWTR1 BBX SERPING1 GPLD1 CNDP2 RGS5 TRAF3IP3 HDAC5 NUCKS1 PROZ SERPINA7 MARK4 MAST4 TCF4 GRPR GPI CEP128 FAM120AOS LRRFIP1 SLC2A2 DMTN TDRD7 HLA-DPB1 CDC42BPB NEDD4 MBNL2 PFKM SLC1A2 SOS1 DGKA VAC14 IL1R2 FGG PDE11A SYBU BPNT1 DUSP22 CSK NR1H3 GPBP1L1 MINDY1 CRACD IL15RA PLIN2 WDR20 CAMTA2 EIF4E2 THAP4 FBP1 DST C3 S100A16 MIA2 KDM2A ARHGAP12 PDZK1 EMILIN1 CYP3A5 HLA-DPA1 MTUS1 GLYCTK EIF4G2 PPFIBP2 WDR13 TC2N RFTN2 LGALS3BP IGFALS CHID1 DNAJC22 ANKRD11 TANK STARD13 KANK1 EPC1 ADCY10 INPP5B DCDC2 SMARCD2 UTRN SLC28A1 MEIS2 CD53 SLC41A2 TPM3 PEBP1 MYO5B F12 IKBKG CYP2E1 ZEB2 CLEC16A TTC23 PAPSS2 USP47 GCKR SPHK2 PCBD1 MECOM ZFAND6 PKHD1L1 GOLGA8A ANK3 PSAP LY6E NCOA7 MICU1 CHDH RPL35A PIGV IGSF1 HMGCL PCK1 ZNF444 ACKR2 DPYS CES4A GALE PKIG DCBLD2 SHISA5 SLC8A1 CREB5 TNRC6B NCALD C1RL RAPGEF4 ZCCHC2 ACE2 PCED1B LIFR FES NDUFS5 CYP8B1 DCDC1 TNFAIP3 CFH UBE2V1 SETBP1 XRCC5 FGGY ATOSA FTO PLCE1 TRIM22 MYO1C CALM1 PILRA CD14 PAH SLC67A1 THSD7A PCCB CES1 ARHGEF11 EPS8L2 DGKG CCR6 ZNF438 RBBP8 EMP3 IKZF3 CA11 CDC42SE2 SHROOM3 INHBA DENND2B PEPD PTPN3 PTGR1 CD151 SARDH CP BMI1 GTPBP2 PC SH3BGRL RGS10 HSD3B7 FPGS NF1 ACSL1 CD81 KDM8 FGD4 MX1 ETNK2 CYP2C8 MT1F MAN1C1 TM4SF4 APOM CCPG1 MFSD1 HPS1 LST1 ITGB2 HDAC6 TMCC1 RFTN1 CMC2 ANKHD1 PNN NUGGC EPS8 SEC14L2 PPP1R12B SLFN12 GNAS ITPRID2 AIF1 CDO1 CD82 RAI14 NXPE3 PLEK2 TFF3 AFP RNF128 C4BPB RBM25 AKR1C3 DGKD FTCD TMT1A TMBIM1 SERPINC1 ESPN ARHGEF7 RASSF4 BACE1 ACADVL PPP2R5C S100A13 TPD52L1 SERPINA4 TRIP6 MR1 TTR HHAT AKR1C2 AP3D1 CYBB TSPAN8 DPP9 NCK1 DHRS7 VAMP8 FKBP15 RPH3AL FETUB FGA ABCA5 FEZ1 SULT1A2 ARRDC3 NMD3 IL34 BAZ2B CLK3 LAPTM5 EPHX1 SEC62 BCO2 RCAN1 DUSP16 PTPRH SSB CCNL1 JARID2 ACVRL1 ZNF254 IL1R1 C4orf33 ALDH2 HMGN5 ICAM2 RABGAP1L HRG TFEC ADD3 TF SLC19A1 CFHR5 BCL3 STARD10 SLC11A2 SBNO2 SORBS3 CDKN1A CXCL16 LPIN2 PLEKHA7 NDUFB9 PLEKHG1 PEMT RGL2 USP13 HSD17B2 GABARAPL1 TMEM116 PRKCE NCF2 EGFL7 ORC4 CPB2 YJU2B CCSER2 SPCS1 TOLLIP VSTM4 GAS2 ADRA1B TBC1D19 GPRC5C RPS27L BCL2L13 VPS37B RGS14 SEPTIN9 SMAP2 PRPSAP2 TRPM8 ARHGAP10 MAMDC4 ZC3H13 NAV2 MAZ ASPSCR1 NHSL1 ZNF608 SHOC2 SLC22A23 AOX1 CRIP2 PSD4 CSRNP3 PIK3R1 PROC CAPN1 HNRNPU ITIH2 BKGD NACA SLA A2M SLC25A25 CHI3L1 GATM VAMP5 VNN1 C1orf105 SLC22A1 IFITM1 SOX5 LCAT CSGALNACT1 RETREG1 ACAT1 CEP85L TAT DOCK10 NAALADL2 IGFBP2 PRPF40A PIPOX NUPR1 LDHB TEAD2 SLC22A10 CLDN14 SH3BP2 SLC7A7 ARHGAP15 SH3PXD2A CERS2 CSTF3 DIXDC1 QKI DOCK8 CHP1 GHR TBCD TCF12 SLC2A4RG APOC2 MAP2K6 HSP90AA1 PTK2B SH2D3C LIME1 ZNF385D FYN USP30 ARID4A PTPRK ADGRV1 ACBD4 NFIB IRF7 HSPG2 TMEM25 WARS1 POU6F2 RPS4X OGN ECHDC2 CBX5 CYB5A STAG2 ACACB CD226 TESPA1 SAT1 SEC14L1 MAN2A1 ACOX2 MBNL3 GPBP1 LIMCH1 CRYAB RACK1 DAB2IP ELP1 FAM111A CAB39L AFF3 KCNAB2 SELENOP PHLDB1 LTBP1 GPNMB WSB2 FMN1 CDC42BPA ACADM TNS1 TLE5 CYP3A4 ISLR IL1RAP MRTFB FCHO1 KMT2C PTP4A1 ZBTB38 DLC1 SLC38A11 LRRC23 TAX1BP1 KCNJ8 OCIAD1 MAOA SH3D19 ENPP7 CHRNB1 SLC37A4 WWC1 SLC27A3 GLYATL1 PKN1 TINAGL1 PRG4 TASOR2 FXYD2 SAMD3 MPEG1 OS9 RPL4 ADD1 PTPA SERPINF1 TCIM ART4 SLC12A6 LCP1 DLG3 GPT PSMB9 HMGB1 LYSMD1 CPS1 C1R C9 ECE1 MAP3K13 GON4L ZC3H6 PLA2G5 DGKZ G6PC1 PLA2G6 CELSR1 MSL3 SH2D4A VAV3 RHEX SEC61A2 ABCG5 DOCK9 HSD11B1 MITF STAT1 CCDC120 CYP17A1 PGLYRP2 DNAJB4 SGIP1 NR6A1 LAT2 PCOLCE RPL37 PTMS MACF1 LYZ GRAMD1C BNIP2 RNF14 MARCO PPARA ACP5 PTPRE RDX PRDM1 ECM2 FXYD1 APOL3 RCBTB2 C6 LYPLAL1 OSBPL9 GCA RAB17 ATXN7 BHMT FAH SYT7 SEPHS1 SLC9A9 PSPH CENPM NHEJ1 WDPCP CIITA CHD2 NUP62 MBL2 MMADHC THEMIS ECHDC1 OSGIN1 PHLDB2 PTK2 PSTPIP1 PSMD4 RBL2 RXRG CD4 FANCA ADH4 MTHFD1 BIN1 BRCA1 DDX5 APOLD1 CHEK2 RIN3 HLA-DOB LLGL2 NEDD9 MAGED2 DIP2C ENTPD1 SMTN HAO2 H6PD NR3C1 EPB41L1 ARPC3 CD63 PLA2G2A LDLRAP1 EML3 BANP TMEM184A IL33R PHYHD1 RPS6KA1 TIGIT ACAA1 CYB5R3 IL18BP SLC20A2 CCDC159 ANXA2 MPZ ST6GAL1 SORBS2 NR4A1 NHERF2 COL1A1 RPS14 SDCCAG8 CES3 CDKAL1 PTPN4 SKAP1 ARAP1 KTN1 MAGED1 EXPH5 ESR1 SLC40A1 LIMK1 PHACTR1 CTPS1 CLTRN ADGRA3 GASK1B IL32 KHK CYGB TNFRSF19 NAT1 PLPPR1 PEX19 HABP2 ALB FBXO8 ARHGEF3 CSRNP1 PDGFC IFITM2 SLC38A4 CLIP1 NBEAL2 RAB7A PLD1 ST6GALNAC6 TRAPPC12 DEPP1 TCF25 PALM2AKAP2 MOGAT2 SPARC ANPEP SYNPO CHD9 ASAH1 RAPGEF2 NFIX SLC27A5 SCP2 SPAAR NFYC MGST1 CRHBP PIGR GPER1 ATF7IP HSP90B1 CYP4A22 GPR107 GREB1 APP RCC1 AKAP7 SLC39A14 NINJ2 TTC39A PSD3 IFI44L FER TFDP2 CHD3 ENPP1 SIGIRR SLC25A22 TYROBP PXN UACA CYP3A7 ZNF273 ITIH1 ADH1C EFCAB12 RUNX1 CD72 RAP2C ADH1A HNRNPA1 EHF CREM MCM7 STON2 CFDP1 MBD5 EIF4G1 MAT1A NOS2 FCGRT CRCP PTPRB AP1M2 PKIB HIP1 VNN2 ETS1 OTUD7A RB1 ERAP2 ABCA9 TNFAIP2 GSTO1 PTPRM SQSTM1 MCTS1 AKR1D1 FMO3 RPS24 LMBRD1 ZSCAN31 ATXN7L1 PCNT MBNL1 PPP1R7 BAAT AGPAT1 HMGCS2 ZNF736 ASPH EPOR CNOT12 RUFY3 MICAL2 SCARB2 PDE7B FCGR2A ABCB11 TEF SLC43A3 CSAD PRDX1 HSPD1 DNAJC17 IGFLR1 GLMP PBLD EIF2AK4 RGS3 MFN2 PACSIN2 SNX10 PDAP1 LDLRAD4 LILRB1 BCL9 ELF1 SUN2 ITLN1 DMD CYP4F3 IL4I1 RERE TRANK1 AKAP13 SRPK2 ZHX1 FOXP2 ANKRD17 ARL6IP4 LSP1 DNASE1L3 CPLX2 RAPGEF1 HPX DNMBP SIPA1 MTHFR LEAP2 SLCO2B1 CC2D2A RTN4 JMJD1C ANG NUP214 CFB TBC1D22A UPRT HLF UGT1A1 ARHGAP9 C9orf78 PRKACA CLCF1 BDH1 ERG DAAM1 FURIN FN1 MID1 NFKBIZ RTN2 APOE SPON2 HDAC9 BAZ2A ETV1 WBP1 MYO1B CCDC102B ITPR2 AGXT MEF2C DOCK6 ARID5B DISP1 CNOT10 TBL1XR1 ICAM3 APOBEC3A ZNF385B ITPR1 VSIG10L KLF13 SHC1 HP SLC2A9 FUT6 RARB GNE NNMT DRC9 MYO6 COMT SCOC LIMA1 RAPH1 DCPS PPARGC1A HJV TSPAN4 PTPN6 LPXN C5AR2 SMARCA5 FBXW7 WIPF1 PPP1R18 RINL SYTL2 ANGPTL1 ARHGAP25 FNIP2 MORN1 SLC10A1 SAMD4A NR5A2 DENND1A PDLIM5 AMPD2 FOSL2 DCN KCNE3 KALRN GPX2 MTHFS LIG4 CNKSR3 GRB2 EMP2 GRHPR ATP2C1 CDK14 WAS SORL1 C2 SLC7A8 GEM PDGFRA OGG1 MRTFA DEFB1 ADGRL2 GREM2 THOC5 UPP2 TM4SF1 BMP4 IL1RN CHST9 BRD3 FCN2 CFLAR GRB14 CCL14 FCER1G PARP8 DYRK1A USP48 SYNE2 PLSCR4 USP54 WBP1L MCF2L GIMAP8 ADH6 FRA10AC1 CLU NUDT9 RASGRP3 INHBE GNG11 RAB11FIP5 FGB CLDN12 PAPSS1 AQP9 HNRNPUL1 RBMS3 INPP1 TBL1X PLCG2 GPAM CCM2 SHROOM4 RPL11 TAF15 SERPIND1 APOB STC1 ANGPTL6 DOK4 ATP8B4 UGT2B15 CLDN2 GGACT FKBP8 IWS1 DEPDC5 TNS3 CTSD SCML4 CNTRL ARGLU1 FAM149A ANKRD28 BTBD3 CYTH1 SASH1 NR2F2 FST A1CF CARHSP1 ABLIM1 ALDH1A1 IDH1 AHCYL1 ASGR2 SELENOH HLA-DRA GOLGA4 BCHE TMBIM6 NAPA HNRNPC NADK CRP SPTBN2 LRRC28 NCKAP5 ITSN2 ARSB IVD SMARCA2 ALG3 CALD1 ZMYND8 MRO KLF15 HSD17B4 BAIAP2 SIRPB1 C19orf12 ZNF19 APOA5 PRKAG2 PRUNE2 SLC18B1 ASGR1 PHF21A C5AR1 SPP2 CHN2 TMEM134 HIP1R IL17RE SLC25A45 ZBTB10 UROD MAP3K7CL MROH6 PMP22 CALHM6 DMGDH SCN8A ATP13A4 AMBP LARP1 MORF4L2 CD44 SF3B3 SLC27A2 NTHL1 MYO18A PHACTR4 PLA2G1B ADAM10 ACSL5 PABPC1 ACOT7 LRCH1 RAB3C SZT2 FAM13A TXK F13A1 ITGAL SGK1 PDGFRB CLIP4 ENPP2 ACOT2 CARD8 GSTZ1 CANX NBN PABPN1 YWHAE AJUBA PCGF5 KANSL3 BCL11B RNASE4 TACC2 HNRNPH1 GAL3ST1 GORASP2 CACNA1C SLC25A42 RIN2 SP100 IRS1 VMP1 VEPH1 C9orf152 KCNJ15 CASP8 MGAT1 PSMB8 OXR1 HLA-B CELF1 COL4A2 CAPN12 C2CD2 TPT1 BZW1 MTDH TBX15 TMEM150B CPED1 RAB11FIP3 TSHZ2 ACAP1 UGGT1 KIAA1671 ZC4H2 SLC51A LPP WDFY4 APOC3 TGFBI TNXB ZNF106 ACSS2 MCC XDH TNFAIP8 RPRD1B SFPQ TDO2 CYP4A11 TCEA2 CLCN3 C7 FBXO38 IFIT1 THBS1 TBC1D4 NEK6 DDX39B SUB1 TRAPPC8 KRT8 ZNF385A ZBTB20 FOXP1 AKTIP IGFBP7 ENTPD5 CCDC150 ACKR3 NLRP1 ESPL1 LONP2 SHMT2 SEPTIN4 SERPINA1 SLC2A12 HLA-DMA FGL1 PLS3 FRY MAPKAP1 HIVEP1 CTSK STIM1 ATP5F1C ATP6V0E2 TMEM45A TLN2 PPFIBP1 TMEM176A MAPK10 B2M TTC28 BNIP3L HNF4A SMCO4 PEG3 TCF7L2 ARHGAP26 MPDZ APC LYST KLRG1 SLC1A3 SERPINA6 ERN1 EPHA1 IGSF23 PPP2R2A WEE1 ACYP1 ASS1 ANGPTL8 C1orf54 SH3BP4 FAM47E DDR1 SCAP ACTA2 COL18A1 RBM47 ARIH2 ITGB1 PICALM CCDC170 QTGAL PHF8 PGK1 ACSM3 TANGO6 SNCG ASAH2 CTTNBP2 HSPA9 DENND2D SIK1 TACC1 RBFOX2 SRC HNRNPA2B1 DHODH RAB30 CD9 COPS5 MAFK CYP4X1 BAIAP2L2 ALDH1A2 UGT2B4 PRKAR1A PSME2 GC PRKACB CCDC88B ST3GAL1 SPATA13 ARHGEF6 SYNE1 C1QB SHFL VTN HNRNPL FRMD4A SH3BP5 DLG2 FYB2 MLIP MVP SIDT2 LIMS1 HNRNPDL PBX1 MTHFD2L APOH PLG RDH10 ADH1B ZNF28 NUMA1 BCL2L1 NCOR1 CREB3L3 NT5E MAST3 ADCY9 MRPL46 ACVR1 TCEAL1 THOC2 SLC17A3 TAB2 ATRX ITGA6 KIAA1217 NDRG2 EPB41L4A SOD2 IRF6 CALCOCO2 ARHGEF10L SERGEF ST3GAL6 PRLR ARHGEF28 INF2 SKI ARG1 CYP2C9 RASSF8 TTC39C CHRDL2 MYH9 ADGRG1 CALR EFNA1 PASK ATP2B4 SRRM1 MYO7A RFFL LDB1 NSMF THBS3 ACTN1 ADCY7 LOC102724023 ABL2 CBLN3 SULT2A1 ADGRF5 ANP32A ZMYM3 ALDOB SLC4A2 IL1RAPL2 ATP13A3 RPL23 CAPZA2 C1S RGN SDCBP2 NOTCH4 RAD23B EEF1D NAV3 GET1 FOXN2 RGS12 A1BG LMO7 GMNN C4BPA AR RSAD2 TSC22D1 ACIN1 CMIP GBA3 ITIH4 EBNA1BP2

Column: 41467_2023_38272_MOESM5_ESM.xlsx-SuppFig4a-Name
Genes (2488): CGGBP1 HIPK3 HMGCS1 CLCF1 TP53I3 TFR2 ARL6IP4 ID2 SCCPDH EGLN1 RBBP7 EFNA1 MIER1 HIRIP3 TMEM117 CHEK2 LGALS8 SEC14L1 TOP1 CPEB4 WDPCP ZNF43 ZNF846 ING5 ERC1 PHF14 TMBIM4 LTBP4 LIMD1 PSD4 RAB37 SF3B2 RPS6KA3 SVBP TAX1BP1 TAGLN2 ANKRD17 C3 GALNT18 CTSD AOX1 MCM7 EIF3E POLR2H TM4SF4 PASK RNLS NCALD RCC1 SGMS1 CNPY3 MIB1 NARF LIPG FMN1 RIPOR2 MATR3 SERTAD2 DHCR24 AFTPH RERE UBC ADK TNFSF13 ALDH3A2 YWHAE COMMD5 PRKCA MAP2K1 TREX1 CHID1 TP53I13 PTP4A2 DGKG FBXO5 CEBPG GTPBP3 ROCK2 DPP3 IFITM3 CHSY1 SHROOM2 SNX10 HSF1 VMA21 LARP1 ARHGAP25 BRI3 SGK1 ANKIB1 CTBP2 SCAF11 G3BP2 SKP1 HNRNPUL1 CNTRL KDELR1 EID1 PALLD EZR EPC1 SUZ12 DBNDD2 MCRIP2 SLC39A11 PPP1R12B ATP2B4 CUX1 UBE2E1 PLS3 DDX39B PRKACA OCIAD1 TMEM91 NUDT4 MYNN AK4 ZNF736 SLC41A2 STK35 RIN3 NR5A2 MYLK SETD7 TNS1 EBPL NET1 PACSIN2 DERA ACSL5 VEGFA FOXP2 VAV3 PLEKHG1 ACOX1 SLC4A4 KANSL1 ECH1 ETNK2 C1QTNF1 PECR MED15 ANKS1A TCF12 SAT2 DNM1 HNRNPH1 MDFIC FBXO44 STARD10 GLYATL1 DCAF5 EDIL3 CYP2E1 AK3 MTMR4 METTL15 PTMA RNF13 DSE MDM4 SMAP2 HIPK2 FYTTD1 NSMCE4A GPR137 CCND3 NRBP2 PEPD KCNAB1 ARHGEF11 IWS1 HNRNPF AHNAK AKR1C2 LMO4 FOXA2 GCLM RALGDS INHBA NDUFAF6 SULF2 OSGIN2 PARP8 PMP22 RASA1 LIMK1 ATP13A3 MTREX WASL ZBED8L NR2C2 INPP4B PPARGC1A TMEM123 NIPBL FAM171A1 JMJD6 CDC42EP4 SESN1 PPP6R1 HMGA1 P4HB PPFIA1 PDGFC C1R IGSF1 FEZ1 TMED2 INPPL1 EPS15 TAOK3 SDCBP2 SNRK VAMP5 DHX30 ADRA1B ARHGAP12 TRIP6 MBNL1 ZNF384 ZBTB20 GHR TYMP CDKN2A IGF2 ARHGEF10L SERPIND1 NR6A1 PTPN3 ITIH4 SNTB1 NXPE3 ZNF83 SGPP2 MT1X SAMD4A SLC44A2 TP53BP2 SYNCRIP CSGALNACT1 LTBP3 RPS6KA2 POLD3 PHF8 PTPN2 SLC5A6 PANX1 SLC48A1 RASSF8 SIPA1L1 FMO3 RAB2A SKIL PHACTR2 PBRM1 HNRNPDL CES2 PARP11 RO60 ANXA2 BCHE KEAP1 TGFB2 GPRC5C DGLUCY MAPKAPK3 ATRX GRHPR ADCY9 CTSB TACC1 C18orf32 CASP8 PBLD SLC9A9 ARF1 PPP1R16A RAI14 SDC1 SLC39A10 GNE EMP3 CRYL1 CPEB3 PUS10 MAPKAP1 CD63 FUT8 WIPF1 U2AF2 LRRC8C PPP1R18 RDH16 CD27 MAPKAPK2 RNH1 RBL2 CSNK1G3 FRMPD1 ZSCAN31 HLA-C ATP8B1 MAFK SPHK2 TRPS1 WDR37 CDO1 CD72 ARHGEF7 BPHL FAM120AOS NCAPD2 PEBP1 MAP4 ELP2 PON2 RB1 ZNF140 CLTRN PRKRA DCAF11 USP13 IMPDH1 TGFBI OGG1 PLEKHG2 MBOAT1 RNF44 GIPC2 ARHGEF3 PHYH SPP2 ABLIM1 MSL1 TOX2 RANBP1 TAF9 EMP2 RPTOR EMILIN1 SP1 HUWE1 PRPF40B SLC23A2 ADAP1 CYP2C8 CDC42 CES1 AAAS ANXA4 ARAP1 L3HYPDH BCL6 TTC39C MRTFA MFSD1 RDH10 CCDC97 FGG SFMBT1 LDLRAP1 MME NKD1 PDZK1 SPG7 ZFPM2 ARGLU1 LZTS2 BACH1 PCCA PRKRIP1 ABCG5 SREBF1 SEMA4B MID1 AUTS2 ISCA1 USPL1 CA13 NDUFS2 BRD3 IGFBP2 SLC67A1 FNDC3A RASSF7 TJP2 ZNHIT1 FOS PCED1B MYO18A CHST15 EPHX1 ADGRD1 OARD1 TEAD2 XIAP RAPGEF1 ALG1 APOC2 CA11 SNU13 CEP85L ACSS2 MCC ALDH2 OPTN IRF7 JUP FYN DGKA ERG CDC42BPA OSBPL9 HSD17B12 UBE2L6 SLC6A12 NR0B2 BAZ2A EBNA1BP2 NUDT9 REST HYAL2 PGAP2 PSTK PSD3 CACNA1D IER2 BOK AIRIM PDK4 SBNO2 TMEM63B RPP40 ALB LPXN F8 ATP2A2 ARHGAP26 PHTF1 EIF4G2 TUBA1B FKBP2 TBCEL EXPH5 CSAD DYNLL1 SCAP RGL2 ERGIC1 IKZF1 MANEA FGB NAALADL2 LAPTM4B NAP1L4 TNS3 LONRF3 NBR1 AP3D1 CNKSR3 PIH1D1 NR2F6 IL1R1 CCSAP TMEM116 RNF103 FOXJ3 DGKD HHEX RIC8A SKAP1 MAST4 DDR1 APC KRT8 KMT2A DXO DYRK1A DAXX RNASEK DHX38 NADK2 PUM2 SCO2 SUPT3H NCAM1 ARPC1A PLCG1 WSB2 NOTCH4 URGCP CYB5A GRHL1 GET1 GFRA1 MAGED1 IGF2R NTRK3 IKBKG SERPINC1 SOS1 AHCY SERINC2 KIF5B MCCC2 ADAMTS17 SELENOP CEP63 APBB2 ATXN7L1 AGXT KLF15 ABCB1 HSCB PTPN12 XBP1 HTATSF1 ABLIM2 ZNF460 KIAA1217 YTHDF3 JMJD1C HAL SRSF5 FIS1 CFH ERN1 FUBP3 MAP2K6 EPDR1 F12 ANTXR2 CASZ1 AMBP E2F8 CCDC102B TXNRD1 RARA PC RABGAP1L LIMCH1 ASXL1 UBE2E3 AGPAT3 TSPAN12 SLC8A1 ACLY HMGB2 NHEJ1 C1RL TK2 TSKU RTKN CSPP1 CLDND1 CAPZB PEMT ANKRD6 TRAM1 ZFP36L1 RAPGEF5 MCF2L DLC1 COPS7B NCOA1 PURA CALCOCO2 PLD3 PPFIBP2 TLE4 FUOM TAPBP VAC14 RPRD1B TLCD4 SSH1 ELP1 CD44 ERRFI1 SCD5 UBE2D3 UBE2D2 NDUFB6 NCOA2 ACO1 EEF1D TLN2 RPS29 INPP5K ZNF875 BAIAP2 ORAI2 FBXL15 MZT2B MBNL2 PLG NIPSNAP2 PKIB PGRMC2 MRPL46 MTMR11 CHRAC1 TMEM150B ASGR2 MYL6 PSMD4 NCOA4 SEL1L3 SFT2D2 CBS RAB8A LDHA PLOD3 ZNF398 ARHGAP29 PRDM1 HPX LTBP1 CYFIP2 CDKN1A PLEKHA7 CSTF3 SET GALT PNPLA6 PPP1R15B FKBP15 MAGED2 KANSL3 GPRC5A FAM169A GJB1 CYP2R1 NHSL1 INPP1 DGKZ ENPP2 SELENOH USE1 DENND2D ECHDC1 GOLM1 TBC1D22A MBP IQSEC1 C1orf21 CTNNB1 RPS27L AZGP1 CLK3 RBFOX2 CFL1 PRKAR1A MLXIP VAMP8 CFLAR SH2D4A CEP57L1 BCAR1 NEDD4L ATL3 PSME2 XRCC6 PRUNE2 MGAT1 LLGL2 MYO1B ZBTB1 PSMA4 RAB7A MYO6 MFSD8 GTF3C2 IRF2BP1 STARD7 NFATC1 CNPPD1 EXTL3 SPCS1 CYP4A11 ARSG CENPS BMPR2 SNRPD2 PCED1A NFYC ZNF415 PSMA1 ANKRD28 WDR44 PROC SPART ARL15 MAF HDHD3 SEC23A PTBP1 ITPRID2 PDXDC1 IFITM2 ABCD3 ZNF444 VPS51 WIPI1 GABPA EFCAB14 AMOTL1 FGD4 ACAA2 AKIRIN2 NCOR2 TASOR2 LUC7L3 ZNRF2 DIS3L NF1 GRINA CD82 MBD6 TBX15 GMNN RAB30 SETBP1 CFB GCA VSIG10L CHD1 WAS METTL21A RPH3AL HOOK2 GRSF1 DDAH1 FGFR4 BCL2L1 OGDH CLIP1 CENPN MYADM ACVR1 HSPA8 TPD52 TBC1D4 IL13RA1 CANX GSTO1 PIM3 DST NFKB2 ZFAND6 RBBP8 JUND HPGD UBA1 TXNL4A PRDX1 ACSS3 ACTA2 C11orf58 ITGA9 TPM4 GALK2 FRMD4A ORMDL3 RBP4 ACOX3 VPS41 ARIH2 NCOR1 IFITM1 MCTS1 MAP3K13 PKN1 EPHB4 SUPT6H SREBF2 ACTR3C PPARA ZFYVE28 TEX2 TJP1 CUL4B NEK6 ASGR1 CFAP68 TMBIM6 PPP3CA RPL19 SSB SLC22A10 ARHGEF18 APOB HMGCL DENND2C CDK2AP2 TBC1D22B ATP1B1 SOCS6 APP ZEB1 POU6F2 CNGA1 NME2 TSPAN18 FBXO9 ST6GAL1 ELOVL6 ITIH2 DIAPH1 ATP5F1D LIMS1 BAAT PSPH SSR4 BCL2L13 RCAN1 FHL1 GAMT VASP MSL2 AOPEP ADRA1A ERBIN PTPRM BCL9 ST3GAL1 SLC9B2 CDK13 SLC16A10 BTNL9 NPY1R CLMN SMARCD2 ZNF627 DOCK10 PER1 SLC2A12 PPP1CB PSMB4 ZFAND5 DIXDC1 PHLDB2 RHOBTB1 PMEPA1 DAGLB DENND2B MAT2B WDR13 OCLN ZHX1 LRRC8D FAM222B BROX TNFAIP8 CREB5 ZHX2 ATOSB TTC23 SMDT1 TMCC1 GPS1 LCOR HSPE1 ANGPTL3 PLEKHG5 DENND4B MT2A SVIL SFXN3 WBP1 ZBTB4 CRIM1 TACC2 CREBRF SLFN12 RPS4X LIMS2 LRP1 NAPA DSC2 TMEM51 ZNF248 TCF25 SLC1A4 FRA10AC1 DNMBP FAM13A PCGF2 GLCCI1 AKAP13 JADE1 UACA PON1 FCHO1 CACYBP RAPGEF2 GBA1 ATE1 XRN1 BPNT1 CTDSP1 PFKFB3 PTK2 CPT2 EGFL7 LONP2 EHBP1 SRC MAP7D1 ATXN1 PDHA1 ACVR2B OAZ1 STN1 NR3C2 LRRFIP1 SERF2 NADK PTPA WDR83 GGT1 CAST PHAF1 ABHD17C SRGAP1 CDH1 FNIP2 LMBRD1 KLHL25 ZNF250 ETV1 EFCAB12 SNX30 PLEC S100A16 TSC22D2 CUL4A SINHCAF GASK1B NCAPD3 B3GNT5 EPOR GSAP TRIP10 TNFAIP3 SZT2 TRIM22 DLG2 CDKN2C C10orf143 CHST9 CCNL1 RCBTB2 ACSM3 GEM PBX3 CLCN5 CNOT2 SLC35C1 KLF12 CCDC57 PTGR1 KDM8 PRPSAP2 ZBTB25 CAMK2N1 ARHGAP24 SNX2 S100A10 MPST ZNF687 ECHS1 DDB2 SCARB1 TMEM263 LCP1 SPTBN1 POU2F1 TBX21 TMOD1 AHCYL1 SEMA4C DCUN1D4 HNF4A LYST NEO1 BAG6 FN1 ATF7 ATP2B1 RASSF4 EVL CLASP2 CHP1 NAA38 SCAF8 TSC22D3 C4orf33 CCAR2 SLC30A1 CHLSN RBM7 PRPF40A MACF1 ZNF273 H6PD RGS19 ANKRD11 HELZ LYPLAL1 PDE8A RPL26L1 ETFBKMT SAP130 LYSMD2 RCL1 ZNF516 PTCH1 PLA2G5 MGA RGS12 ARPP19 SASH1 FAM107B MARK4 RPL11 GOLGA4 CYP3A5 NFKBIZ BZW1 GMPR2 WTAP HNRNPK MFSD11 GOT1 MIA2 LAMTOR5 SHFL MCFD2 H3-3B TSC22D1 WBP1L FAM163B SH3BGRL WWC2 HERC4 SLC22A23 SPPL2A KMT5B HRG GFOD1 BAZ1A SCARB2 GOLIM4 SP3 C1S ZNF514 ACADSB STIM1 EIF5A ADD1 ZCCHC24 CPED1 RAP2C SPATA6L CAB39L RORA PCNA MCL1 NDUFAF3 ACIN1 PHPT1 CDK17 RGL1 TEF RSAD2 PNN UBL3 DIPK2A ADAM10 BCL2L11 DNAJB4 FBXO8 TRAK1 SH3KBP1 RNF138 ECHDC2 ZKSCAN5 MCRIP1 RREB1 SOCS2 MYO5B CHDH DNAJA1 SEPHS1 RASGRP3 TNPO1 ALG3 MTSS1 SYNPO ZC4H2 ASS1 ENPP1 GEMIN7 SLA EFR3A UBE2V1 MMP15 FDFT1 AP1M2 SYTL4 PICALM SLC18B1 TM7SF2 HIP1R BMI1 UNC13B MIMS2 CRHBP ACAT2 MLXIPL C1GALT1 LRCH1 SEC14L2 POLR2B ACAA1 DDAH2 TBX3 DGKE UNG FAM111A TRAPPC8 SIN3A ZNF106 ABL2 NCOA7 FLOT2 TCAIM ACYP2 RAPGEF6 TBC1D14 EPB41L4A ARHGEF1 PBX1 INSIG1 TPM3 TSPAN3 SDCCAG8 ONECUT1 ZC3H4 PPARG CFDP1 PPP3R1 CD109 RNF216 ITGA6 ABTB2 PYM1 MIF4GD SCP2 SLC50A1 BSCL2 B4GALT2 ALDOA SH2B1 ADGRL2 RTN4 RPL4 RPS15A SNAPC2 CHD4 HMGN1 USP48 ESRP2 AMPD2 PHACTR1 NEDD4 BCAR3 ICAM3 MICAL2 IVD PTPN18 ARHGAP10 IER5L ERAP2 AKAP7 IFI16 ATF7IP SIGIRR PLD1 SLC1A3 SOX6 MTARC1 NUMA1 MZT2A ZNF146 TRANK1 TBC1D17 UBE2F ITPR2 PTP4A3 IFT172 FOXO3 DPYSL3 NSD1 RBMS3 SFXN5 WDR81 HDAC6 SHROOM4 ANPEP UGGT1 SNED1 TNFRSF19 RCCD1 MBNL3 GANC CD81 RRBP1 TPI1 OTUD5 SMCO4 CXCL16 HIVEP2 RUSC1 WEE1 UBE3C ZER1 CAMTA1 MTUS1 HNRNPU PCBP4 AFDN PRKD2 TOMM40 RFX2 SLC11A2 PDLIM5 ELF1 PANK3 EPB41 GABARAPL1 NDUFV3 KDM3A ZNF704 MX1 RAB11FIP3 TTC7A KCNJ8 ADI1 TMEM237 MAN1C1 ACYP1 SHC1 MRPL33 FGFRL1 ABL1 AGPAT1 SEMA6D SF3B3 SARAF FBXL20 F2 TPM1 PPP1R14B ITM2B RNF167 CABIN1 YWHAZ PHF21A ACACA FAS KDM6B SEC61A2 CEP128 ROCK1 ITPK1 PID1 NAV2 ITGB2 SLC25A42 AKAP1 FAM76B FBXW7 TOMM20 ZNF436 PTPRE ZNF438 SAE1 ACSL1 AMDHD1 ACOT7 NEDD9 IL15RA SPECC1 PTK2B AR MDM2 ANG DYSF RAPGEF4 GALE GATAD2A SIAH1 METTL8 FOSL2 CTPS1 ZNF518A AKR1C4 ZNF331 TGFB1 RNF6 SHISA5 RGS10 CDV3 SMIM19 GSN MAX IMMP2L CHD3 ALDH1L1 RAB11FIP5 KLF11 NAA60 STIM2 ZC3H13 ACACB MTHFD1 MITF MPDZ AK9 COX4I1 RBM47 FTO BMP4 HDAC5 GALNT1 UPF3A AKR1C3 HTD2 THOC5 ZBTB35 ACTMAP ATOSA POC1B WARS1 CHD8 HHAT PLIN2 CCDC170 KALRN CAPS2 MIDEAS DHFR PJA2 RAF1 AFF1 CDC14B MS4A6A APOLD1 APOO FKBP8 FRY DAGLA GARNL3 SQSTM1 ASAH1 TMCO1 SPATS2L PRKG1 GAB1 TSEN34 SLC2A11 FAM20C RAD23B DRC9 TF TNRC6B AFF3 KTN1 PPP1R3B HNRNPC PAH COPS5 CYRIB MSL3 PIAS3 ACKR2 PHACTR4 LRRFIP2 KMT2C PTMS NHERF2 LPP DMGDH SRSF11 MDK ZFTRAF1 DUSP28 ERCC6 MYL12B IAH1 CDC42BPB INO80E NMD3 NNMT IL1RAPL2 STARD13 RNASE4 ABCA5 SEPTIN2 EPS8 SORCS2 RGP1 PXN PKD2 CCDC12 NDRG2 AXIN2 B4GALT7 PRICKLE1 OXA1L ZNF638 BNIP2 ARHGAP23 PPP1R1A CLIP4 AKTIP KLRG1 MEX3C DHODH TMEM164 SH2D3C QRICH1 FCGRT RNF5 OTUD7A HSP90AA1 UBXN4 SGK3 NT5E DAAM2 SLC4A2 IFRD1 ZNF274 ATAD2 TET2 CDK19 CTIF PABPN1 TTPAL TNRC18 ITPR1 PAPSS2 EPS8L2 AHR MLST8 EVI5 MSRB1 SKI KATNAL1 TPD52L1 DDX46 MEIS2 CALM1 MARCKS IDI1 TFDP2 HDAC4 NR4A2 TMEM87A THBS3 IGFBP7 IL18R1 SPOPL HSD17B2 TIPE1 CIC PTP4A1 EPB41L1 TOLLIP FBXL17 CGNL1 DAAM1 TBC1D19 DNMT3A MTHFD2L ATIC HACL2 ABRACL PPP1R3C SMIM11 STX18 CEPT1 MICU1 LILRB1 TOR1AIP1 FKBP11 TLE1 UGT2A3 JARID2 CMC2 DDX5 IGBP1 ITGB1 CCL28 NFIL3 ADAR GPI ATP2C1 AGAP1 XRCC5 RIPOR1 CC2D2A GLB1L MTA2 CACNA1C CCM2 ARID4A KIAA1671 RBX1 RAB3D PLCG2 REV3L CLEC16A TLE5 RARG GPC5 ETFDH PARP3 ANKRD36B ALDOB ADAMTS9 RNASEH2B FBXL5 YAP1 SEC62 SEC16A OSBPL1A CAPN12 MR1 FAM110A TBL1XR1 ABHD12 CAMK2D IDH1 C1QB SREK1IP1 ENO1 RALBP1 ZNF568 ZNF529 TIPIN BAZ2B C8A TAF15 GGH CYP4F3 SLC38A2 ST3GAL6 KLHDC2 TSGA10 GLUL MICAL3 ZZZ3 UIMC1 MGST1 FAABTP PDE4D STON2 DHRS7 ATXN2L IL32 RBM26 COL4A2 TBCD PRKCE ENSA FBXO7 HMGB1 GLO1 DIDO1 SSBP3 BDH1 SERGEF AGT PDGFA CRP SLC17A4 NBN PPP2R2A SURF2 HLF GPBP1 VSIG10 TFPI GGNBP2 TGIF1 FARP1 ARMC6 WWTR1 TMBIM1 IP6K2 FHIP1B BIVM PAQR9 UBTF AP2S1 CELF1 NDUFC1 ARSB ARPC1B RARB PLEKHA2 TMEM9B SMARCA2 LIMA1 KPNB1 HMGN2 MFN2 SNAP47 IRF3 SAT1 PRICKLE4 PISD ATP6V0E2 PCTP CAPZA2 BCAT1 HDLBP R3HCC1L LSM5 PIK3AP1 PDIA4 RAB3IP SYTL2 RBM3 USP47 CALD1 TUBGCP3 RFFL EIF4G3 FST COX17 LEF1 RHEX NUP214 ERBB2 AKAP12 UBXN2A LRRC28 IRS1 RALGAPA2 RHOBTB3 UBAP2L LRBA DENND1A ATXN7 ZFPM1 ITSN1 MAST3 QKI TBL1X BRD2 LANCL2 SLC40A1 PSMB9 SPON2 SLC25A33 MYO1C ABCB4 PNKD C2 UGT1A6 ARMCX4 DDX17 THOC2 NR3C1 PARP16 SYNE2 ARPC4 ANAPC15 GNL1 ZMYM3 KLC4 LPIN2 SSH2 LPGAT1 SPG21 UTRN ECE1 ZNF22 SLC37A1 ITGA1 GON4L STAT1 GOLGB1 SRPK2 ABHD6 MFF TEAD1 FER ORC4 APTX GNB1 VMP1 NFATC3 TAFA2 MAN2A1 ZSCAN12 FBXL7 CNST ACADVL SHH SCN8A TBC1D1 MRTFB SHMT2 CDC25B KCNT2 SH3BP2 OGFOD2 CNDP2 VGLL4 ABCA1 LBH RPL8 BNIP3L SLC25A25 ZNF816 SERPINH1 SYT7 CYP4F11 PLXNB1 PFN1 CTTNBP2 ZHX3 NDUFB9 LIN54 KHDRBS3 CHD9 BIN1 DUSP16 TMEM176B DHRS3 VNN2 RAB3C WWOX SOX13 SHB RRM2 ZBTB41 ZNF445 EPB41L2 HECTD1 TAB2 FBLIM1 THAP4 MIB2 APOH TAF7 TONSL ULK4 RGS9 ANP32B PIGP LAMP2 ACTG1 MCUR1 ASAP1 RGS5 MIX23 DLG1 MBD3 ENTPD5 PITPNC1 GNG5 LYPLA1 MTHFS OXR1 SERPINB6 FES VAV2 CLASP1 ARL4A SDR39U1 HCFC1 RNF170 SYBU TMEM254 ARPC2 GREM2 HTT PSAP CSK BKGD SATB2 TRIB3 ITCH OTUD4 EHMT1 SRBD1 WRNIP1 TST SMYD2 NBPF12 ORMDL1 MAP3K20 IPO11 HSD17B4 PHLPP1 MVP ICA1 RBPMS USP11 HSPA12A E4F1 MORF4L2 PANK2 PCSK7 NNT INHBE SEC23B PABPC1 COMT EVA1A SDC4 NUCKS1 STK40 CMIP ZBTB16 NR2F2 PTPN4 GSTZ1 NUP62 AP1G1 ESCO2 JADE2 RPS24 TXN MAP7 GLYCTK ACTB NFIB UROD CEBPD CENPM PCNT CMBL LYRM1 CLDN12 SPEN FAHD1 CD14 FKBP5 GPR107 CASKIN2 TCEAL4 ARRDC3 CYB5D2 CNN3 ZBTB10 MYO19 PIPOX SPECC1L PRKAG2 ADD3 NBL1 BANP RETREG1 ESRRG BCL11B HOMER2 SH3D19 PPFIBP1 NOTCH2 ATP5PF MGAT4B MGLL SLC3A2 CALR USP12 KMT2D ARID5B KMT5A TRAF1 STAU2 MTDH C19orf12 NFE2L1 CPPED1 PRKCH SMAD2 AJUBA BAZ1B RPL37 ZFAND4 MRO GEMIN4 BID SPIDR CAPN1 PAWR HLA-E EIF5 SLC43A2 SOX5 MIS12 CCDC77 PDS5A HABP2 CTDSP2 WDR20 SERP1 DAPK1 SLC39A14 TRIP12 GPC6 SEPTIN6 RAP1GAP PDXK PDE4DIP SYNE1 SYT15 FANCA C17orf75 SNX5 ZNF28 DRC8 TENT4A GAL3ST1 SUB1 LRRC14 RPS16 ZNF721 GRID1 RMDN1 MIDN LRRC8B HMGCS2 SLC25A45 TMEM129 DMD PCBD1 FYB2 CPNE8 DEPDC5 PFKM ELF2 GREM1 CYB5R3 RPL23 ETS1 MAPRE2 NRIP1 ERCC6L2 CMC1 XRN2 GC FBXO38 RPS6KA1 TMEM176A CCT6B PSMB8 SPTBN2 CBX5 ZNF706 ADGRA3 MGRN1 GUCY1A1 SIRPA CDH2 PACRG RILP ASB7 A1BG ATP6V1H MEST PIGW EIF3J THBS1 STS ALS2 RABGEF1 POLR1D CCDC150 ACE2 DBI IL4I1 ACBD4 UBAC2 VEPH1 TMUB1 ENAH GJB2 B2M RPL7 ST6GALNAC6 HMGN5 GNAS TK1 OS9 NHSL3 HIP1 TMEM9 SRSF2 ACOT2 ELP5 EGFR SERINC5 DNAJC22 SRRM1 HSPB1 ACAP1 MIA3 PPP1R7 ANKRD12 LRRC23 PEG3 SERPINA5 FUS ATXN2 TRIM41 SWAP70 COASY TAFA5 ARHGAP21 HLA-DMA MRPS34 PIGV PIK3R1 APOM HINT1 PGPEP1 ZMYND11 DISP1 TNIP1 USP39 ESRRA PKIG GRB10 CDC42SE2 SH3PXD2A SOD1 GLUD1 SMYD3 SH3YL1 ESPL1 PAM SLC25A15 RHOA BTBD3 ASCC2 TRABD PRDX2 TMEM243 UBOX5 GMDS GPAM TSPAN4 TMED1 TANK INF2 HTATIP2 BCL3 ACADM TNPO2 PROX1 STX17 MRPL51 USP6NL FBP1 MBD5 DCAKD E2F3 NAMPT ANKHD1 PTPRK PIK3R4 CYTH1 MARK2 SNRPD3 PNPLA2 ACTN1 PAK1 RNF38 PSTPIP2 TXNDC5 PLA2G1B NABP2 HNRNPD NACC1 FRMD4B EML3 SLC12A6 PCCB TRAPPC12 TMEM59 HSPA9 HLA-B GOLGA8B GNPNAT1 KRT18 SIK1 CRTC2 GRB2 FOXP1 DCDC1 BCOR ZNF790 ZFP90 MCMBP RAB21 FNDC4 RAB26 PPP2R5C ZNF471 NOTCH2NLA ZEB2 FPGS SERPINA1 CBX3 YME1L1 SLC46A3 MRPL36 GBA2 ZNF800 TMEM131 UBB SLC25A38 NSMF WDR72 FOXN2 ING2 CACNA2D1 MRPS22 CDK14 DNAJB11 SOD2 UQCC2 RPS14 PRKACB ELOVL5 PAIP2B TRMO HP1BP3 EPM2A PEX19 CDK6 CIMAP1B IGFLR1 ZFAND2A AK6 SLC7A8 LDLRAD4 PTPN9 DBP UBE4B TMX3 RPRD2 IFT140 HSPD1 CNOT6L FBXO27 CYP3A7 COQ8B RGS3 PLPPR1 NR1H4 PAPSS1 STT3B RFTN1 PLSCR4 CCSER2 SH3BP5 FNDC3B HNRNPA1 GATM CNOT12 RNF128 ERI3 RUFY1 CNOT10 HEXIM2 PNRC1 MTHFR CYP51A1 MAP3K8 RGS14 CELF2 PPM1L TPT1 TRMU ZRANB2 PATJ ELMO1 ANK3 RPN2 PTH1R ABHD14A ATF5 DNAJC17 DAB2IP GGCX LBR WDR82 EIF4G1 NFATC2 SPATA13 NINJ2 CARD8 A1CF MRPL18 XPO1 SERPING1 TRPM4 GPT2 DOCK6 CLCN3 ABHD2 TCF4 NPR3 CTNNBL1 YEATS2 MADD ESR1 ABR NAP1L1 SLC51A DNAJC14 RNF152 RUFY3 CCDC90B SLC43A1 CP PALM2AKAP2 SERPINB9 CRCP ZRANB3 NOX5 SORBS2 ANP32A TTC28 KDM2A ZNF345 MYH9 ESD DOCK8 NFIA DCAF6 GART CAV1 IL1RAP STAG2 MSH3 LSP1 ARHGEF6 SRRM2 CARHSP1 KCNAB2 COLEC11 ZSCAN5A DPYS DPP9 MND1 PSMF1 ZKSCAN1 SERINC1 GAS2 ARHGEF12 HNRNPL RBM39 NFIX PDGFRA RAPH1 AKIP1 UGP2 TAF5L ZDHHC23 SFI1 ZNF385B PPARGC1B CHRNB1 SLC37A4 LUC7L RNF19A MECOM LIFR TBC1D8 CLDN7 SEPTIN9 PTPN14 FAM20A SS18 LMO7 KANK1 RNF213 ACBD5 MYH14 PCGF5 GPBP1L1 MSI2 LIG4 ZFYVE19 SLC30A7 HMBOX1 PSMA7 DOK4 RNF14 SMTN EXT1 UQCC6 FOXN3 GPHN FAH BBX SLC38A4 CRIP2 FURIN CMPK2 NFIC NREP ANKRD29 ARHGAP9 WAC DEPDC7 TANGO6 CDKL3 KLF13 USP10 HNRNPA2B1 MCCC1 TDO2 KDM2B CDYL FBRS OAZ2 ASPSCR1 TCP11L1 YAF2 CHD2 DYM ZNF254 PDAP1 PHB2 PGK1 GPLD1 RUNX1 IMPA2 FADS2 MEF2C RANBP9 UPRT MEF2A GHITM ZNF19 CCDC159 MXI1 F13A1 CLIC1 HIBADH GLS2 LARGE1 EDNRB SLC35D1 ZNF608 TRIO LDB1 HPD CAPRIN1 QSER1 LRAT ITSN2 SIPA1 BLTP2 AFAP1 SPINT1 ASCC1 BRD4 RDX EEF1A1 PTGES2 PLEKHA5 YJU2B APOE SLC25A22 PRKCSH ARRDC2 NANP TPM2 NACA NCK1 TPX2 ARPC3 DUT CCDC18 TMEM45A PGD CTSZ SLC27A5 ALCAM GPANK1 ADCY10 FAM47E MINDY1 NLRP1 NR1H3 DLG3 PHGDH PTRHD1 MAOA GTPBP2 GUCD1 A2M MGME1 PLEK2 RTN2 LOC102724023 C5orf15 CTNND2 RPS23 GGACT GSE1 PITPNB PRDM2 KHK GLT1D1 CCDC9 VTN SUN2 ARAP2 NDST1 CERS2 TDRD7 HLA-DRA DIP2C SUCLA2 CASP7 CSRNP1 SH3BP4 ZFAND1 BTBD9 ZC3H6 CHN2 FAT1 ETS2 CTBP1 EEFSEC ZBTB38 AMBRA1 EIF2AK4 EHHADH TSEN2 HIVEP1 C1orf122 IGF1 JAZF1 CREM CXXC5 BCAP31 PDE5A ASPH PRIM2 INPP5B GRAMD1C UCHL5 BTF3 HDGF ARL4C ROBO1 LEPR SIDT2 SIL1 NFE2L2 GABARAP SCOC SLC12A9 SLC27A3 GCLC ZCCHC2 PDE3A ZBTB14 ZNF329 CCNY NFKB1 CSNK1E TSC2
